Paper: PMC13548954
Gene lists read by software from the paper's tables and supplementary files (Rummagene). Names were converted to human gene symbols, whatever the organism studied; row order is not kept.

Column: ANIE-65-e7669030-s001.pdf-45-Atom_1
Genes (6): C9 PLAC8 SUPT20H C2 C12orf57 C4A

Column: ANIE-65-e7669030-s001.pdf-50-C
Genes (7): C12orf57 SUPT20H C7 C3 C9 C5 C2

Column: ANIE-65-e7669030-s001.pdf-50-A_1
Genes (6): C7 C3 PLAC8 SUPT20H C2 C5
